Paper: PMC12275975
Source: Rummagene, which extracts columns of genes from supplementary tables. Genes are given as human symbols even where the study used another organism, and not in the table's order.

Column: mmc2.docx-2-MCC
Genes (10): CTSS, TLR4, PTPRC, CD86, TLR2, FCGR2A, CCL2, ITGB2, CCL3, TYROBP

Column: mmc2.docx-2-DMNC
Genes (10): LGALS9, CD200R1, FCGR2A, ARHGAP25, FOLR2, TLR6, CCL3, MRC1, AIF1, WDFY4

Column: mmc2.docx-2-MNC; mmc2.docx-2-Degree; mmc2.docx-2-Closeness; mmc2.docx-2-Radiality
Genes (10): TYROBP, FCER1G, CCL2, PTPRC, ITGB2, TLR2, CYBB, LCP2, TLR4, CD86

Column: mmc2.docx-2-EPC
Genes (10): TLR4, CYBB, CTSS, TLR2, ITGB2, TYROBP, CD86, FCER1G, PTPRC, CD68

Column: mmc2.docx-2-BottleNeck
Genes (10): WAS, LCP2, MAFB, TLR4, PTPRC, C1QA, SYK, SPP1, TYROBP, TREM2

Column: mmc2.docx-2-EcCentricity
Genes (10): PIK3CG, SYK, PARVG, RGS18, CCL2, DOCK2, HAVCR2, PLAT, APOB, WAS

Column: mmc2.docx-2-Betweenness
Genes (10): PLEK, CCL2, ITGB2, TLR4, FCER1G, RUNX3, TYROBP, LCP2, PTPRC, C1QA

Column: mmc2.docx-2-Stress
Genes (10): PLEK, CYBB, FCER1G, CCL2, TLR4, TYROBP, PTPRC, C1QA, ITGB2, LCP2

Column: mmc2.docx-2-ClusteringCo-efficient
Genes (10): ARHGEF6, RNASE1, GIMAP2, DOK3, KLHL6, PRG4, TMC8, CCL4L2, GIMAP1-GIMAP5, STK32B
